Paper: PMC12038992
Source: Rummagene, which extracts columns of genes from supplementary tables. Genes are given as human symbols even where the study used another organism, and not in the table's order.

Column: 12864_2025_Article_11594.nxml-Table_6-Gene_name
Genes (9): ARSA BMP7 CTNNB1 NOTCH1 PAFAH1B3 SMAD3 SMAD4 STAT3 TPPP3
